Source: Rummagene, which extracts columns of genes from supplementary tables. Genes are given as human symbols even where the study used another organism, and not in the table's order.

Genes (9): ACAN, ALPL, CNMD, COL10A1, COL2A1, CPSF6, HNRNPH1, IHH, SPP1
Column: 13287_2024_Article_3710.nxml-Table_1-Gene

Paper: PMC10998299
